Paper: PMC13584537
Gene lists read by software from the paper's tables and supplementary files (Rummagene). Names were converted to human gene symbols, whatever the organism studied; row order is not kept.

Column: v1.xml-3-Unnamed_0
Genes (8): DYNC1I2 ID1 ID2 ID3 ID4 INSM1 MAPK8IP1 MAPK8IP2
